Paper: PMC6505067
Gene lists read by software from the paper's tables and supplementary files (Rummagene). Names were converted to human gene symbols, whatever the organism studied; row order is not kept.

Column: 12014_2019_9241_MOESM2_ESM.xlsx-Supplementary_table_2-Gene_names
Caption: (n = 14) in a label-free manner. We were able to identify and quantify **2**  Additional file 2: Table S2. Proteins from CD8+ T cells differentially expressed in MS patients and healthy controls. The table displays proteins (n = 195) that are differentially expressed in CD8+ T cells from MS patients compared to healthy controls (p < 0.05). For each protein, accession number, protein identity, gene name, log2-fold change in samples from MS versus HC, median log-2 transformed protein abundances with standard variation (SD), the percentage of sequence coverage (% sequence coverage) and number of peptides (# peptides), is given
Genes (187): ABCB7, ACAP1, ACLY, ACO1, ACP1, ADA2, AGL, AGO1, AIFM1, AKR1B1, ALDH5A1, AP2A1, AP3B1, APRT, ATP2A2, ATP6V1G1, BCCIP, BCKDHB, BCL2, BLVRA, C1QBP, CALD1, CALR, CCT5, CD36, CD7, CELF2, CHD4, CMPK1, COPE, COPS5, CORO7, CRYZ, CTSS, CUL4B, DAZAP1, DUSP3, DYNLL2, ECHS1, EDC3, EIF4A2, ERP29, ESYT1, FASN, FERMT3, FIS1, FKBP3, FLNA, FTH1, GAR1, GFM1, GLS, GLYR1, GNA13, GNAQ, GNL1, GNPDA2, GP1BB, GP5, GP9, GSDMD, GSTO1, H1-4, H1-5, HADH, HDAC2, HDHD2, IAH1, IARS2, IDH1, IDH2, ILF2, ILK, ITGB1, LANCL1, LAP3, LGALSL, LHPP, LIPA, LRRC59, LSM8, LTBP1, M6PR, MAT2B, MCCC1, MGST3, MIF, MLEC, MRPS22, MTX2, MYH9, MYL9, NAAA, NAE1, NAPRT, NCBP1, NDUFA8, NDUFAB1, NFKB2, NIF3L1, NOP10, NOP58, NT5C, NUP107, PCMT1, PDHA1, PDIA6, PDK3, PDLIM5, PDP1, PEBP1, PFKL, PGM2, PIN1, PITHD1, PMPCB, PPIA, PPIF, PPM1F, PPP1R7, PPP2R2A, PRKAR2A, PRKRA, PRPSAP1, PRTN3, PSMB4, PTPRJ, PURA, RAB29, RAD50, RASA2, RASSF5, RDH11, RHOC, RNMT, RO60, RPA3, RPLP1, RPS29, RPS4X, RRS1, RTRAF, S100A6, SAP18, SBDS, SCAMP3, SELP, SERPINA1, SF3A2, SIN3A, SMARCD2, SNCA, SRC, SRGN, SRPRA, STIM1, STK38, STT3B, STXBP3, TAGLN2, TAP1, TBXAS1, TGFB1, THUMPD1, THYN1, TLN1, TNFAIP8, TOMM40, TOMM70, TPI1, TPM4, TPRKB, TRIM21, TSPO, TSTD1, TUBA1C, TXNRD1, UBA3, UBE2I, UFL1, USP39, USP9X, VCL, VPS13C, VWF, XPO7, YWHAE

Column: 12014_2019_9241_MOESM1_ESM.xlsx-Supplementary_table_1-Gene_names
Caption: in T cells, i.e. CD4+ and CD8+ T cells, between RRMS patients (n = **1**)  Additional file 1: Table S1. Proteins from CD4+ T cells differentially expressed in MS patients and healthy controls. The table displays proteins (n = 228) that are differentially expressed in CD4+ T cells from MS patients compared to healthy controls (p < 0.05). For each protein, accession number, protein identity, gene name, log2-fold change in samples from MS versus HC, median log-2 transformed protein abundances with standard variation (SD), the percentage of sequence coverage (% sequence coverage) and number of peptides (# peptides), is given
Genes (223): AAK1, ABCF1, ABLIM1, ACADS, ACLY, ACO1, ACP1, ACSF3, ACTL6A, ACTR3, ADD1, AFG3L2, AGL, AKR7A2, ANXA11, ANXA4, ANXA6, ANXA7, AP2A2, APRT, ARF4, ARF6, ARHGAP15, ARHGAP30, ARHGDIB, ATIC, ATP2A2, ATP5PB, ATP5PD, ATP6V1A, BCKDHA, BCKDHB, BCL11B, BKGD, CAMK2D, CAND1, CANX, CBR1, CD247, CD5, CD6, CDC5L, CHMP5, CHMP7, CIRBP, CLIC1, CLTC, COPS3, CORO1A, CPNE3, CRLF3, CSRP1, CTSC, DDX1, DDX17, DDX42, DGKA, DHX9, DNAJB11, DNPEP, DOCK11, DOCK8, DPF2, DPP4, DRG1, DYNC1H1, ECH1, EDC4, EIF2AK2, ENO1, EPPK1, F13A1, FABP5, FAM114A2, FGA, FGD3, FLNA, FUBP3, FUS, FYN, GABPA, GET3, GLOD4, GLYR1, GOT2, GPX4, GRAP2, GRK2, GRK6, GSN, GSTM3, GTF2I, HADHA, HADHB, HCFC1, HDLBP, HIBADH, HLA-B, HNRNPH1, HNRNPH3, HSPB1, HYOU1, ICAM2, IFI16, ILK, IMPA1, ISG15, ITGA2B, LCK, LDHB, LIME1, LIMS1, LMNB1, LMNB2, LRCH4, LRPPRC, LTA4H, MAP2K1, MAPK3, MBNL1, MICOS13, MMUT, MRE11, MX1, MYDGF, NARS1, NDUFB10, NDUFB9, NDUFS2, NELFB, NFKB2, NIT2, NMT2, NOLC1, NUP133, NUP210, OAS3, OCIAD1, P4HB, PA2G4, PCYOX1, PDHB, PDIA3, PDIA6, PEBP1, PF4, PIK3R1, PLPBP, POLR2B, PPBP, PPP1CB, PPP5C, PRCP, PRKAR2A, PRKRA, PRPF40A, PSAP, PSIP1, PSMB4, PSMD10, PSMD5, PTER, PTPN6, RAD21, RARS1, REEP5, RGS10, RO60, RPL8, RPRD2, RSU1, SAE1, SAMHD1, SAP18, SEPHS1, SEPTIN9, SF3A2, SF3B2, SFPQ, SH3BGRL3, SIT1, SKAP1, SMARCC2, SNU13, SPN, SPTAN1, SPTBN1, SRSF2, STK26, STMN1, SULT1B1, TALDO1, TARDBP, TES, THBS1, THUMPD1, TIPRL, TKT, TMPO, TMSB4X, TOMM70, TPM4, TPRKB, TRA2B, TRIM28, TSN, TSPO, TUBA1B, TUFM, TYMP, UBA1, UBE2M, UBTF, USP5, USP7, VCL, WASF2, XPO5, XRCC5, YWHAE, YWHAG, ZC3HAV1, ZNF512

Column: 12014_2019_Article_9241.nxml--Gene_names
Caption: cut-off of p < 0.01; (2) area under the curve (AUC) > 0.8 and (**3**)  Top-hit list of differentially expressed proteins in CD8+ T cells from MS patients compared healthy controlsGNL1GSDMDACAP1EIF4A2PITHD1TROVE2MIFSIN3AS100A6DUSP3MTX2UBA3PPIFBCKDHBNT5CCORO7GLSLGALSLPPP2R2ATOMM70ASTIM1GP1BBSTXBP3M6PRMCCC1GSTO1ACP1HDHD2PTPRJFASNVWFAGLGNPDA2ATP2A2CAMK2G; CAMK2BSRCPDK3ITGB1PDP1TGFB1GP9RPLP1NAAAGNAQSCAMP3TPM4NDUFAB1NFKB2RPA3TNFAIP8GAR1SELPGFM1EDC3RHOCRASA2G6BIDH1CD7PMPCBPRTN3
Genes (59): ACAP1, ACP1, AGL, ATP2A2, BCKDHB, CD7, CORO7, DUSP3, EDC3, EIF4A2, FASN, GAR1, GFM1, GLS, GNAQ, GNL1, GNPDA2, GP1BB, GP9, GSDMD, GSTO1, HDHD2, IDH1, ITGB1, LGALSL, M6PR, MCCC1, MIF, MTX2, NAAA, NDUFAB1, NFKB2, NT5C, PDK3, PDP1, PITHD1, PMPCB, PPIF, PPP2R2A, PRTN3, PTPRJ, RASA2, RHOC, RO60, RPA3, RPLP1, S100A6, SCAMP3, SELP, SIN3A, SRC, STIM1, STXBP3, TGFB1, TNFAIP8, TOMM70, TPM4, UBA3, VWF
